Paper: PMC9315307 (part 1 of 2)
Source: Rummagene, which extracts columns of genes from supplementary tables. Genes are given as human symbols even where the study used another organism, and not in the table's order.

Column: Table2.XLSX-Sheet1-ACSL4
Caption: Click here for additional data file
Genes (59): ACSF2, NOX1, SAT1, AKR1C1, HMOX1, ACO1, TP53, NFE2L2, ACSL3, FANCD2, PGD, HMGCR, KEAP1, HSPB1, AKR1C3, MT1G, STEAP3, CISD1, ZEB1, FDFT1, SQLE, ALOX5, GSS, CHAC1, CRYAB, SLC7A11, ATP5MC3, FTH1, AIFM2, GCLC, IREB2, G6PD, AKR1C2, HSBP1, CS, ALOX15, NCOA4, GOT1, ABCC1, GLS2, NQO1, GPX4, LPCAT3, ACACA, CD44, TFRC, PTGS2, FADS2, SLC1A5, DPP4, CARS1, PEBP1, ALOX12, PHKG2, RPL8, EMC2, CBS, NFS1, GCLM

Column: fphar-13-919490.nxml--Shared_DEGs
Caption: in univariate Cox regression models, 22 shared DEGs were in relation to GC prognosis (**Table 1**)  Identification of 22 prognosis-related shared DEGs in GC through univariate Cox regression modelsFHL1MYH11DESC7MFAP4MAMDC2ACTG2SPON1TMEM125ITPKASMPD3HNF4GTMPRSS2CYBRD1IL33MMRN1DDCPDK4WFDC1LIPFTYRP1TPSAB1
Genes (22): MAMDC2, ACTG2, IL33, MFAP4, TMPRSS2, C7, FHL1, PDK4, ITPKA, MMRN1, TYRP1, LIPF, SMPD3, HNF4G, MYH11, WFDC1, DES, DDC, TMEM125, TPSAB1, CYBRD1, SPON1

Column: Table3.XLSX-Subtype_A_vs_subtype_B-ID
Caption: Click here for additional data file
Genes (2426): FKBP5, TMEM52, MUC4, PPM1F, CCNF, LGR4, SETBP1, EML1, FOSB, AZGP1, CAMK1D, PRDX1, ARHGAP12, CLDN3, THSD7B, SYT11, HES6, SCGB2A1, DEFB1, TUSC3, NNAT, LAMB2, DAB2, PABPC5, PREP, TNS4, CAPN5, C4BPA, ITGA1, TMEM125, DNAJB5, TFF3, KIF15, MYH14, HSPA12B, IBTK, CLDN12, DDX60, SLC7A9, DHCR24, UBE2T, NNMT, PCOLCE2, IRX2, EFNB1, DMBT1, KIF23, ATP8B2, PCK2, BATF2, ABHD11, GIMAP4, BOC, HOXB2, LPAR4, ZNF671, HGD, MLPH, RGS7BP, BTNL3, ITPR3, SULT1E1, CDH17, NEIL3, PYGM, ANK2, SLC37A1, THBS3, ABHD3, CXCL12, FCGBP, CAND2, DYNC2I2, WTIP, BLVRB, DHRS13, ZNF358, ZDHHC12, TMED6, LYVE1, FANCD2, KIF2C, SRPX, ZNF471, CAV1, MELK, GGT1, SEC24A, GFPT1, EFNA2, TMEM144, TSHZ1, COASY, NOTUM, LACTB2, USP11, SLC35B1, GALNT5, KYNU, RSPO1, UGT2A3, PHC1, EDNRA, CCDC3, COL5A2, GNB4, PSMD14, DIAPH3, THBS1, TXNIP, CD2AP, P2RY8, MEF2C, EIF2AK3, CRISPLD1, F2RL1, APOA1, SMOC2, ONECUT2, CYP2W1, GC, MRAS, SLC22A17, PRC1, C3, BTNL8, HMGCR, ZBTB4, FKBP1B, FUCA2, GLTPD2, NCAPG2, MCM8, CYS1, GAS6, GPRC5A, MEP1A, KCNJ8, TGFBI, CLDN2, AQP5, SSBP2, CD93, MTFR1, GPX2, LDOC1, ANKDD1A, F13A1, COL15A1, SPRING1, PIP4K2C, SLITRK5, PAK6, SALL2, LRP3, CTSO, PIP5K1C, MAP7, POU6F1, CENPA, GPT, FHOD3, SEMA4G, PLAGL1, ICA1, CRB3, TCEAL4, HLA-G, SCN4B, GYPC, SSPN, COL8A1, ABCG5, KRT20, DZIP1, PCK1, VWF, SLC35C1, LIG1, FGFR3, FOXA2, MLX, DDC, PLAC8, SEMA6A, KIF21A, GPR39, PLCH1, GRAMD1C, RERG, SOX15, ADH1B, MCAM, DYSF, APOLD1, ABCC9, SEPHS2, C3orf52, BMP2, TRIM2, TM4SF5, ALDOB, ITGBL1, CEBPG, RFC4, NAT1, GLIPR1, NRG4, EPS8L1, TROAP, LGALS3, BAIAP2L1, ARHGEF17, GRP, KCNA1, CCDC102A, RBPMS2, TRAF4, C1orf116, RNPEP, FBLN1, RAD51, IFI16, CCNO, PTPRF, S100P, NEK2, FOXF1, LMO7, MAPK13, LRG1, RHBDL2, GALNT3, PTPRR, PROS1, RAB20, PDIA2, IL17D, FGFR4, RNF128, CLIP4, SYTL5, NOX4, KRT15, TMEM41A, NRN1, CBX7, ACTN1, NIPSNAP3B, RILPL1, CARD10, SNAI2, PLSCR4, EBP, AEBP1, TAGLN2, ANTXR2, NKX6-3, SPINK1, LGI4, DBN1, ZNF367, NOTCH3, STIL, AKR1C4, TRIP13, KRT8, HOXA10, COL4A2, TLCD1, KCTD12, CCNE1, TFAP2A, FOSL1, DCXR, LDLR, RHOD, FAP, FNDC1, CD14, AKR1B10, SEZ6L2, RRAS, CES2, TMEM171, ENTPD1, RYR3, LRRC1, PLN, AKAP12, TMEM91, DSP, CLCN3, PBX1, FLVCR1, C1QTNF7, ITM2A, PNPO, CTHRC1, HSD11B2, TMEM33, ESPN, PTHLH, IRAG1, GRIN2D, CD1C, RAPGEFL1, TTLL4, PSMB8, ARL5B, HSPA2, IMPA2, ZFHX4, ACTA1, NHERF1, RASL12, OCLN, FOXA1, SCRN1, NEGR1, NRK, ZBTB16, PBX3, UNC93B1, CIDEC, ATP13A4, CASK, TMEM130, C1R, ENG, FXYD6, MFAP4, GINS2, CYB5A, AXL, TLR7, HSPB7, SLC5A1, KCNA5, MRC2, PDZD8, CNTNAP1, GDF10, CFD, CHP2, FKBP14, CDS1, TST, EVPL, SH3RF2, PDZRN4, TM4SF20, ANLN, TMEM63B, PHLDB2, PRRX1, CD52, KCNK1, ENAH, FGA, ESCO2, SIM2, GALNT6, CDH1, NDC80, GSTO2, FUT3, PIGO, GOT1, CYP2B6, CYP39A1, MS4A6A, EMILIN1, NR1I2, ANGPTL7, GIMAP1, RDX, GPNMB, KCNMA1, APOB, SDC4, DNM2, GHR, SORCS2, ZWILCH, TRAIP, TMEM38A, MAMLD1, PDK4, PDZK1IP1, A4GALT, PHF21A, OLFML2B, RNASE6, DPY19L2, ASPHD1, CCDC138, MYOT, CH25H, HDHD3, SELP, PTTG1, ABCA6, MND1, TEK, FLNB, PGM5, SLC34A2, RECQL4, GJB2, SACK1E, GFOD1, NCALD, NPR2, MT1E, TRPS1, STOM, KCNMB1, TCF7L1, BAIAP2L2, ABCC2, SLC35D2, DQX1, CCDC68, XDH, FUT2, COLEC12, GINS4, GPD2, TMEM184A, CANT1, MRPL14, MOGAT2, CKAP2L, CLDN5, ID4, BEX1, RPP25, C2orf15, CADM2, MLLT11, NRP1, PARVA, NMU, SNRPD1, FABP2, DNAJB4, CKS1B, ZNF415, RAD54B, CYP4F3, REG3A, CRLF1, TNFRSF21, EVL, JPH2, ABHD2, ASF1B, GK, MMP1, HMCN1, SACK1B, KIT, ITPR1, FBP2, MAN1C1, ANGPT1, RAD51AP1, GNG7, B4GALNT3, CLDN4, FERMT1, TRIM22, BHMT2, RTN4IP1, RCC1, GNPNAT1, SULF1, TMEM62, CHAC1, LGALS1, SLC39A14, DAAM1, SLC4A4, PLAC9, YPEL5, MAP1B, SPAG1, ACSM3, NPTX1, KCNE3, STARD4, CC2D2A, SLC2A3, PANK1, DARS2, TC2N, KLHL5, KLK10, PEA15, CFH, STK31, PSAT1, CEP72, GSTM3, HAS3, SGCA, LSAMP, PKD2, NANS, GJC2, CDH5, VNN1, GIMAP7, OSBPL7, DPP4, SH3BGR, PDZRN3, MRPS18A, ANXA2, ALDH18A1, SLC15A1, SI, ACSL5, LRCH2, DCLK1, RGL1, RASGRP2, LONRF3, HPDL, DLC1, GJB3, ASPM, NME4, FAM43B, FGL2, ACE2, AFG3L2, ETNK1, TSPAN13, ERBB2, GNAI2, PALLD, C1orf198, CA9, DNA2, STAB1, CXCL2, ACOT4, ADAMTSL4, PKIA, CCND1, PLCL1, TMEM97, SOX18, HYAL1, NKIRAS1, HSD11B1, KLK6, ITGA7, IDH1, CYP3A4, CDH2, SALL1, VILL, NUAK1, RELN, DPYSL3, CTSG, MASTL, CDCA2, S100A16, AGR3, SPC25, FRMD6, CHN1, EPHA7, GTSE1, GALM, EPHA4, LIN9, ALPI, CALCRL, GLB1L2, OSGIN1, BACE2, CCL21, DLG4, COL6A1, LAMA2, PRSS22, ZNF540, NR0B2, RBPMS, ASCC3, SCARF2, REG4, VRK1, POLQ, DDOST, ADCYAP1, RASEF, SH2D3A, PUSL1, FASTKD1, HK2, MYO10, TIMELESS, GLT8D2, FRAT2, SDC1, OSBPL5, RASSF2, HOXC10, ARHGAP20, IRX5, TAP1, TSPAN8, LLGL2, OSBPL3, ID1, ABCA1, FAM110C, CX3CR1, CLEC11A, CCL28, PFKFB2, TK1, SMAD9, RNF186, HCST, KCNK5, ATOH8, MAP6, PRKCD, B3GNT3, SRPX2, MYO9A, CCR7, YBX2, CYYR1, CLEC1A, PCDH17, ZNF25, PPP1R16A, DOK4, TSHZ3, TUBAL3, NISCH, TOP2A, SRPRB, DNAJC18, DSTN, DMPK, POLR2H, HIGD1B, KRT80, CNTN1, ABHD12, ECM2, AADAC, COL6A3, TMEM92, GGT5, EXPH5, SELENBP1, NCAPH, OAS1, SLC39A4, LGALS4, IDI1, PLCB3, S100A14, PEX7, VPS25, GADD45B, DDR2, GIMAP6, LCN2, CXADR, PGBD1, CHRDL1, SRD5A1, SERPINB7, ANKRD22, MUC13, THBS2, YDJC, LRP8, CFB, GOLM1, C6orf136, KIF18A, PPP1R12B, EHHADH, MREG, MAPK10, MS4A7, HSPB3, GABBR1, EXO1, FDPS, PIK3CB, EGR2, DHDH, OCIAD2, VCAN, DEGS2, EPM2AIP1, GPR35, SLC25A12, CCND2, LPIN2, NFIB, TRIM40, CYP27B1, PRELID2, KRT16, DOCK3, ENOX1, MAFB, NRTN, CPEB1, CHST5, GPT2, MEIS1, ISG20, RHOJ, TCF21, CACNA1H, COPZ2, SPINK4, RAI14, DOLPP1, PLXDC2, RBP1, FDFT1, FNDC5, TRPC1, JAZF1, KIF12, SPAG5, FN1, TGFBR2, COL17A1, PTGES2, NUPR1, GCKR, HOXA13, GDPD2, RPIA, BNC2, ETHE1, RSPO2, ANXA3, QKI, MAL2, CDCA5, LY96, SFMBT1, GDPD3, AMMECR1, PRRG2, CDX1, MYH11, GPC6, CYB561D2, SVEP1, PNKD, ITGA2, SLC45A3, FXYD1, CYP2C18, ABCA8, MMRN1, ATP2B4, TMEM63A, PKIB, GUCA2B, CEBPA, LAMA4, CXCL17, PLA2G4C, PCDH1, IL17RB, MAP7D2, REG1A, C1RL, EZH2, ALDH1B1, ARL6IP1, LNX1, ADCY5, MMP12, MFAP5, KCNS3, PDZD4, SMPDL3A, TMEM37, P4HB, PROM2, PNCK, TIMP3, GAD1, PJA2, FAAH, VDAC1, SNRPN, BZW2, NRXN3, PPM1H, B3GNT5, CD36, WWC3, C6orf58, HAND2, RASD2, RDM1, GBP2, NAT2, SYDE1, MYOCD, GNG11, TSHZ2, PRELP, FZD4, BDH1, HMGCS2, ANXA4, ECT2, AKR7A3, CYP2S1, E2F2, C1orf53, JAM3, ATP1A1, FYCO1, FOXF2, PPP1R1B, PAQR4, CYBRD1, MN1, PKP3, IQGAP3, PRSS16, INSIG1, GCNT1, C1GALT1, CDC25C, PCP4, C3orf18, FAM110B, NUP62CL, GLI3, PRKD1, BARX1, PDSS1, XYLB, IGF2BP3, ZFP2, PRPH, ZNF423, CDKN3, FABP4, CNN1, LAMB3, PGR, VDR, PRUNE2, TMEM87B, CALML4, ZDHHC13, CCT5, MCM10, TM4SF4, IHH, PLEKHG6, FOLR1, GPR160, CKB, NR2F2, ERMP1, PTPN13, NQO1, RBP7, TMEM139, SPR, SPC24, RAB15, ATP1A2, ISLR, CDT1, CCNB1, PODN, FILIP1, RNF183, HMMR, TM6SF2, SPINT2, GBP3, BIRC5, RHOF, GZMK, ELF3, C19orf33, MSC, BPNT1, AACS, OTC, DDIT4L, TYROBP, CHODL, ENTPD2, OLFM1, FAAH2, UCHL3, ABCA3, PALM, FGF10, DORIP1, GPRC5C, GKN1, DUOXA2, TNC, GCNT3, TGFB3, HES1, MSI2, ATP8B4, VSIG4, HPSE, SGIP1, MXRA8, GPX3, NFIA, CATSPERB, BMP7, TMEM100, PPP1R14D, SYNPO2, LDB2, RAB17, PHLDA3, ITGA8, PROC, C4orf33, SFRP1, RHPN2, GNA14, LMOD3, PECAM1, CLDN7, SLC26A3, APOBEC1, MCCC2, SPIRE2, MMP10, GSR, ENTPD5, LYL1, MAGEA6, CD99L2, SCUBE2, VIL1, S100A11, MYBL2, CDC50B, ADM2, AHCY, FGB, AIFM1, ACSS2, TMEM43, CXCL3, CLEC2B, ME1, PPP1R14A, USH1C, PTGDS, ACACB, SDC2, COX7A1, SMARCA1, MAGEA12, DSC2, HSPD1, CTSF, RBMS3, TMPO, FANCI, LONRF2, GREM2, SLPI, FSTL1, RPA3, GPX7, MCM2, SEMG1, ACOT11, SMC2, GLYCTK, AURKB, KPNA2, ABI3BP, SCG2, CKMT2, LMNB2, KRTCAP3, LARP6, REEP1, TMEM119, MDFIC, NFE2L3, UCHL1, SACK1H, IYD, ACMSD, CYP1B1, CYC1, GUCY2C, MPPED2, COMP, RFC3, FHL1, MKI67, COX5A, UGT8, PID1, NR1H4, PPP1R1A, SLC44A3, CASP6, ENTPD7, PDE7B, FBXO32, RASSF7, SH3BGRL, NCAPD3, C8G, ITPKA, SLC35F2, ABCC3, CORO2A, POLD4, RAB9B, ADH6, STYK1, HHLA2, SPINK5, HTRA1, SLC6A19, ARNT2, C1QA, ACY3, LSR, CACNA1C, CBLC, TUBG2, HCFC1R1, IGF2BP2, FOXP2, DLG3, UPK1B, RECK, CBX6, PRICKLE1, PBLD, OLFML1, PODXL2, HABP2, CHEK1, NTN1, RRAD, RNF150, CYSLTR1, TSPAN7, DBF4, REEP4, ADH1C, APCDD1, OLFML3, F11R, LIMS2, OMD, DES, INMT, PRIM1, CLDN18, DOK6, ITGA6, BTG2, CHAF1B, RARRES2, OASL, LRFN5, PCSK9, SERINC2, EIF4EBP1, PRSS3, IGF1, STMN2, MRPL13, DTL, SLC9A2, ABCD3, MUC5AC, IL1RN, SFXN2, CYP4F12, ARHGEF16, MRPL48, CTSE, RABGAP1, SEC23B, RAB11FIP1, DCLK2, ASS1, TFCP2L1, FCER1A, MYO5B, TPX2, GATA4, DPT, PNMA1, TIE1, MPZL2, NUDT15, FOXD2, CEACAM1, CLCN2, TYRP1, HSPB8, PAICS, GFRA2, HSH2D, PLK4, SQLE, CHAC2, TCEAL7, CYP2C9, NR2F1, ANGPTL1, ZNF518B, PCNA, SCGB3A1, STON1, KLHDC8B, ETV4, CCDC146, TXNRD1, PXMP2, SNRPA1, MMP15, PGCKA1, DUSP1, PLA2G5, DPEP2, PKMYT1, TACC1, TRIM15, JAM2, CDKN1C, CXCL1, PEG3, STX19, SCD, TMEM88, FBN1, PAPLN, FBLN5, BGN, GNAO1, DOCK11, LRRC17, EFS, RETSAT, CAPG, ASL, MCM7, CDC42EP3, PKIG, PPP1R3C, CDX2, BCHE, OVOL1, TTC22, LIMA1, IGSF9, RAMP3, CITED2, PUS7, NUSAP1, POF1B, TMPRSS4, MGP, TTK, EFNA1, RAB23, SH3BGRL2, RBP2, SFT2D1, GAL3ST1, IL1B, ADCY4, FRMD4A, FYN, EDN3, NHSL3, PDE8B, DTX1, XKR4, FMO1, RNF43, PON3, C4BPB, TUFT1, LIPF, GSPT2, RAMP1, LTBP4, NARS2, SULT1C2, SH3PXD2A, SYNGR1, EID1, KDELR3, CYP4F2, UNC5CL, OVOL2, CLU, SERPING1, HSPE1, COL1A2, ZNF165, NIPSNAP1, SH2D4A, ANXA6, GATM, ATP8B1, LDHD, CMPK1, CPE, PCDHB4, GSTM5, SEMA3C, TRIB3, MRGPRF, CYB561, GFPT2, PLP1, SCRG1, STX2, CNN3, APEH, MST1R, PSMG3, IFI27, FLT3LG, PTGFR, CLIC4, SIX2, MFGE8, ASCL2, CLIP3, HOXA11, TMEM45B, TFRC, TRPM4, PLCXD1, ENTPD6, AKR1C3, CENPI, PLEKHO1, ACTC1, NUDT11, SERPINA4, CD248, NRXN2, MLXIPL, EFEMP2, SLC25A5, NMUR2, COL10A1, GATA6, RUSC2, AQP11, CLCA1, GFUS, TMT1B, ZNF135, SLC17A4, ARK2C, VEGFC, STXBP2, TGFA, EFEMP1, FRK, FERMT2, CSPG4, KRT18, TOMM40, FBXO17, ZFPM2, MAP3K3, CDH19, FOXQ1, PIGF, NID1, CTSK, ELMO3, KRT23, KDELR2, MATCAP2, SLC1A1, KANK2, C6orf141, CDCP1, KIF14, TMOD1, CAP2, SLC2A1, CEACAM7, MMEL1, TIPE3, ADRB2, CDCA3, PLEKHB2, RAB11FIP4, TMEM41B, OLFML2A, GJA4, PDE3A, MYOZ3, HNF4A, PARD6B, PRSS2, KIF11, ICAM2, MARS2, ACTG2, CASQ1, GJA1, OLFM4, RHOBTB3, ILDR1, AKR1A1, LDB3, HOXB4, ARHGEF5, PRRT2, TPSAB1, INSC, SLIT2, NDN, BUB1, RFTN1, FIGNL1, PRLR, TMEM14A, DLG2, LRRC59, TMPRSS2, KLHL13, FEN1, FAM149A, NHERF4, CCL25, FGFR1, TCEA2, SLC45A4, NLGN2, HKDC1, SPIRE1, ATAD3A, TFF1, UGT1A6, TMTC1, C9orf152, SHCBP1, MYO6, AHCYL2, EFHD1, EPDR1, RMI1, HEG1, TXN, PPARG, FAM124A, NPC1L1, LEAP2, PTCHD1, SLC39A11, GSN, EID2B, OSR1, FIRRM, ANKS4B, CLMN, FOLR2, SLC31A1, CIRBP, KCNT2, SLC30A1, ZIC2, MUC20, AGPAT2, RFTN2, LGI2, SACK1D, RAI2, LGALS9, IGFBP4, CENPM, CCDC136, CRYAB, PTPN3, SORBS2, ADAM23, SPON1, SPOCK1, PIK3C2G, TRIM31, SHD, SLC25A4, ZYX, CTNNA3, PLEKHA4, SNAP91, HS3ST1, F12, LMNB1, SLC13A2, PKP2, NOLC1, RNF39, CRISPLD2, SLC5A6, GAS1, PLLP, PSMD3, GALNT7, CREB3L4, SMPD2, MMP3, KCNN4, TOMM34, CDH3, NAP1L5, CDC20, SLC16A2, ZWINT, CMTM8, PRAP1, FGD1, GOLT1A, RACGAP1, ATP10B, SLC25A13, ATP1B1, LRFN4, CKS2, VEGFA, MPST, AP1S2, FLNA, GP2, PDIA6, LAD1, HCLS1, CHMP4C, ANG, CCL19, ALPK2, SLC26A9, VSIG2, IGFBP6, AKAP6, CPXM2, PRR15, HOXB13, PDE1A, RAD54L, HDAC4, POLE2, PIGU, BYSL, PRICKLE2, EMCN, SLC39A5, SLCO4A1, SH3RF1, UGT1A1, SYT13, ELN, BARX2, MSMB, COL12A1, SAMD5, AP1S1, TSPAN18, MCM4, PTP4A3, TMC4, NUDT5, P2RY2, SHE, MGAT4B, MT1F, MAD2L1, CEP43, OAS3, ST14, LAMA3, CEP55, ST6GALNAC5, FNBP1L, ARMCX2, MOXD1, CNTNAP2, PLK1, HEATR1, NXPH3, RSPH1, FAT3, WASF3, ST6GALNAC1, SMPX, CCDC80, SSTR1, SLC24A3, CA2, MYO5C, GSTP1, CFL2, CDA, HJURP, ANKRD29, GMNN, ILK, PTK6, RCAN3, FUT4, PRSS12, CAPN9, DIAPH1, WWTR1, MPDU1, PRNP, PTGER1, ELOVL6, FAM107A, C7, SORBS1, IRF6, PHYHD1, PYCR1, MAL, NBEA, FLRT3, FIBIN, SP6, TTLL6, POLR1C, TLN1, SYNE1, ITGA5, HOOK1, DGAT1, SV2A, PDE9A, DIO2, KCTD10, RASIP1, ZDHHC23, STX3, MANEAL, LCOR, CMBL, FGF7, LTBP1, VCL, TNFSF13, PRIMA1, CASP7, GPM6B, ARFGEF2, BCL2L12, EPN3, TXNDC17, DAAM2, CD37, TSPAN4, ELF4, ENO2, HAPLN1, FZD5, CPT1C, PROM1, MTHFD2, FASN, ZNF217, WDHD1, CDC25A, DBNDD1, ZNF462, LMO3, GRB7, COL16A1, DACT3, MSRB3, LYPLA1, CLEC14A, CCDC106, KIF20A, NLGN1, ACAT2, PMP2, CRTAP, CHDH, ARHGAP11A, CSRP2, SERPINB1, ANKRD6, XPO5, ABCA9, CD55, FGD5, RFK, IL17RE, ZSCAN18, UGT2B15, MSN, PLAUR, DHCR7, SLC9A3, HIC1, MARK1, AMPH, CCL2, GKN2, CCNB2, CGN, ATP7B, FRZB, FAM124B, FOXA3, SERPINB5, LUM, UGDH, ALB, NFATC4, FAM111B, DSCC1, ELL3, EPHA1, MSLN, PIP5K1B, KCNQ1, IL1R2, ELOVL4, SLC25A10, RAB3IP, MME, LEFTY1, COL4A4, TAGLN, SPINT1, PPAT, SLC6A20, SPDEF, EMX1, SYT8, LNX2, ESRRA, MID2, CKAP2, TPD52, FAM91A1, ZBTB20, SIRT7, REEP2, NSDHL, XRCC3, MYLK, PPP1CA, ANKS1B, FBLN2, TMEM106C, CALD1, TPM1, FAM3D, FEZ1, RIPK3, HSPB2, CENPL, PMM2, PPP1R12A, EPHA2, FXYD3, MGAM, ETV7, RGS2, DKK3, HSD17B2, PDGFRB, FNBP1, COL9A2, SFRP4, REM1, ARHGEF6, MYOM1, RYR2, PRSS8, TIMP1, ALG3, MUC5B, PDE2A, ANKRD35, GUCA2A, IGFBP5, CARTPT, IGFBP7, AP1M2, TCEAL3, TSPAN1, PTBP2, PI3, NXT2, ANXA10, PFKP, CA4, FMO2, MAPK6, COL21A1, IMPA1, KRT19, ACY1, ERCC6L, GPD1, TPMT, FABP1, COL3A1, LIX1L, MAGEH1, ALG5, POPDC2, SCARA5, NES, HSPB6, NAP1L3, ALDH3B1, TRIM6, GYG1, CMTM3, SEH1L, COL6A2, LRRC32, SOD3, PSCA, MAB21L2, ERBB3, IQGAP2, LMO1, SLC1A5, KIF18B, TMEM54, SHISA3, ZEB2, MOGAT3, THBS4, DONSON, ZDHHC20, CENPK, RCAN2, BAK1, NXN, TDRD5, CREB3L3, C1orf210, CXCL5, SPARCL1, NDFIP2, CA8, B3GNT7, CSDC2, HMGA1, SERTAD4, FOXS1, INF2, RPS6KA1, FOXJ1, SCARA3, COL14A1, C1orf54, FLNC, AP1S3, SUSD5, CAMK1, MXRA7, HEYL, SLC27A2, PRND, ATP13A2, MT1H, MIX23, UBE2C, HYOU1, NLGN4X, COXFA4L3, CYTL1, CREB3L1, PLS1, TYMS, GABARAPL1, CHTF18, AGTR1, TOM1L1, LMOD1, TRPA1, DDAH1, TTLL7, TUBB6, DPYSL2, GRTP1, PCYT2, LTK, RHOQ, CPXM1, REG1B, CXCL6, SLC41A2, C1QTNF4, SLC7A1, DACT1, GSS, CCNE2, AOC3, CHST3, MRPL15, BCAS1, THY1, RBMS1, PPP1R16B, MYADM, SLC12A8, VGLL3, MVD, ALDH1A3, DDX21, BRI3BP, RBKS, ESPL1, CD24, KCNH2, TOX3, BCL6, GLDC, TIPIN, ITGB4, VLDLR, LAYN, IL33, EMP3, APOA4, SAR1B, CTH, SLC25A22, ITIH5, SOX9, PTPRH, SULT1A2, SP5, SEMA3A, LMO2, PLEKHA6, EHD2, PCDHB5, RAB27B, MYO19, SLC7A11, CD81, FZD7, TUBA1A, OPLAH, MXD1, DEPDC1, TSPAN9, PERP, C1QTNF3, XK, RAB25, MGST1, MKX, TMC5, BIK, CMTM4, LTC4S, BEX4, VIM, DNAJB11, KRT7, ASPN, MYB, NR2F6, SGCE, GMDS, IL22RA1, APOBEC3B, FBXL6, PPIF, VIPR2, PLCXD3, TTLL12, RAMP2, CDCA7, IFRD2, PAFAH1B3, TTR, REEP6, PRSS23, WWC1, SRF, A2M, CDC42EP5, SOX17, RCN3, HMGB3, ADAM33, AGR2, RIPK4, CAV2, GALE, COL4A5, LYPLA2, VIP, SH3YL1, AIF1, PSRC1, PNLIPRP2, PDGFC, GBA3, TMEM47, ZFHX3, SHMT2, C1orf21, SLMAP, HSPB1, IER3IP1, CYBA, SORD, ANXA13, TAC1, ARHGEF10, TWIST1, PLEKHH1, CASP3, TLE2, PCDH18, HPGD, CASP5, MYO1A, SEMA3E, ADAMTS8, NEXN, CCDC92, NCAPG, CUEDC1, GJB1, RAC3, KLHL4, FBXO30, CHRDL2, SASH1, E2F8, CSTF2, CSRP1, TJP3, SMPD3, TGFBR3, ACTL6A, TESC, ARL14, EBF1, CYP2J2, HPN, GGT6, B3GALT5, MUC2, RPRM, FMOD, GPA33, LRRC31, PTPRM, KCNE4, MAD2L1BP, TMEM141, CPD, OGN, BCL2L15, CCL20, HDGF, SMYD1, TWSG1, GPRASP1, POPDC1, NPAS2, PLEKHA7, PLEKHO2, TSEN54, HELLS, PDZK1, CYP3A5, LGI1, KIF4A, TIMP2, RGS4, ZNF532, CHST7, TCF4, CDKN2A, RORC, ARMCX1, CENPE, COL4A1, ZNF521, ADAMTSL3, COL8A2, SVIL, RBP4, GFRA1, TMEM71, ALG8, RSPO3, CHRM2, DEPDC1B, PGAM5, LPP, TSPAN15, FBP1, B4GALT4, APOD, MUC17, MYH10, SPATA2, ALDH3A1, MOCOS, LASP1, CDO1, C1S, FKBP4, CLIC1, ITPKB, MEOX1, TOPBP1, CDH11, LAMC2, SLC37A4, SPARC, HTR2B, SLC9A9, PDLIM3, CDK2AP2, VASN, FBXL22, NOVA1, ZG16, KERA, SH3PXD2B, APOC3, SGK2, CLDN11, CDCA8, ELAPOR1, SLC28A2, TFF2, VIPR1, FHL5, TGFB1I1, PLCD4, LSM4, FGF2, NUF2, ATP2C2, AOX1, FAM3B, SCNN1A, PTGIS, CPS1, STAP2, SGPP2, CACNA2D3, PHLDA2, SLC9A1, SRD5A3, CEBPD, WFDC1, EGR1, TACSTD2, PLA2G4F, SCIN, AQP1, MUC1, TACR2, EPB41L3, S100B, SCG5, SRXN1, HOXA5, SFRP2, PSD, CYP4F11, CENPF, CCDC69, TSPAN2, MALL, HTR1D, SLC4A11, ZBTB47, CASQ2, TCEAL1, SLC25A15, COMTD1, CLN6, SACK1F, LIPH, SERPINF1, HTATIP2, FBXL7, RASAL1, ABCB6, ASB5, RGS5, MAGEA4, MYOC, PBK, C1QTNF2, CNNM4, GDF15, LMTK2, SHC4, SULT1B1, ARHGAP10, PDGFRL, LETM1, CALCOCO1, SLC33A2, ISL1, SLC19A1, GDA, FOXM1, GJC1, TPM2, LYPD6, PFN2, GIMAP8, ENDOG, DCHS1, KIAA0408, KCNK3, ITLN1, CCNA2, PDLIM7, LAMC1, NGEF, ADAM10, SLIT3, IKBKE, OIP5, MEP1B, KLF9, SFN, UHRF1, GLRB, NAP1L2, RAP1GAP, DTNA, RNASEH2A, PAM, RAB31, SOSTDC1, IRAK1, LYZ, SLC25A39, MUC6, KCNN3, HLF, DUOX2, DGAT2, BRCA2, MAP1A, ACTA2, RIMS3, PMAIP1, ARL4D, ITGA9, WDR72, ROR2, LGALS2, CHRNA3, ADAM9, ADAMTS1, PRR13, DSG2, EPS8L3, ARRDC1, DOCK5, SLC8A2, AMN, A1CF, VAMP5, FILIP1L, VSIG1, NME1, FMO5, ANGPTL2, NFIX, TTF2, PIGR, SGSM2, MARVELD2, COL5A1, RASL11B, MRPS35, CILP, STEAP3, CTF1, PPM1M, TM9SF2, CCDC8, SERPINA1, KCNB1, KCNE2, CLDN23, GIPC2, RGMA, GPR162, DYNC1I1, CNKSR1, EDEM2, TMC7, MYEOV, MET, SNCA, RCBTB2, PAFAH2, MARVELD3, PMP22, PITPNM1, FAM135A, KLF5, DIP2C, EBF3, ADCK5, FA2H, NLGN4Y, PI16, TNFRSF11A, LPAR1, HSD17B6, RBM24, DHRS9, NGFR, DTX3, GEM, PLTP, CLIC2, PKNOX2, TRO, PEX11A, TBC1D19, GREM1, CYP2U1, RASSF6, CEACAM5, SDF2L1, FSTL3, PDLIM4, SMPDL3B, STARD10, CA1, HOXA2, DIXDC1, FREM1, RND1, CRIP2, DPP3, GPM6A, HOXC11, LOXL4, PAQR8, SLC7A5, PPFIBP2, ACOX2, EIF4E3, SLC67A1, SKP2, CD164, TCEAL2, PTN, CDC6, GRHL2, NFASC, TMPRSS3, BUB1B, MARCKSL1, BLM, PVR, DSN1, CAPN13, ALAS1, PLEK2, COL1A1, PGD, PENK, TSPYL5, TWIST2, PGC, DUSP4, CBR3, EHF, MEOX2, MYO7B, SLC6A14, TOX, IL20RA, MYL9, SERPINE2, GPC3, KLF4, SMARCD3, GAP43, PGM3, RRM2, PCOLCE, SGCD, PRKCI, KCNK2, CEACAM6, CRIM1, GSTA1, SHANK3, ST6GALNAC6, EIF6, RDH12, GGH, MBOAT1, CYFIP2, SRPK1, SLC3A1, F5, SCN7A, AP1G2, FGFBP1, FH, ITGB1BP2, SMTN, E2F7, MPDZ, SLC16A5, CFTR, C1orf162, TACC3, CENPN, RPN2, GINS1, HNF4G, AGMAT, ATAD2, UBA6, GATA5, ZNF385D, ANPEP, KIFC1, HMGCS1, TCN1, FHL3, SNAP25, CHEK2, TNS1, C14orf132, ADHFE1, ARHGAP22, SLC44A4, MAGEE1, ASB2, ASPHD2, CDC42EP1, RCOR2, ALDH1A1, JUP, CERCAM, HOXA4, SLC35F5, DCN, SLC35A3, NPTX2, ERN2, EPB41L4B, GPBAR1, LY86, SLC29A2, CSF1R, GLI2, CLRN3, AURKA, MT1G, CES3, COCH, CNR1, GAST, VAMP8, GCAT, WNT2B, LRRC19, GCHFR, DUS1L, MAMDC2, ORM1, HMBS, CRTAC1, DBI, PDIA4, IL1R1, HDAC1, PRSS21, UBE2E2

Column: Table3.XLSX-Subtype_A_vs_subtype_C-ID
Caption: Click here for additional data file
Genes (355): F5, SPINK1, GKN1, RAPGEFL1, MAMDC2, HEPH, SLC41A2, ERN2, CYP3A4, PI3, PTGER4, S100P, CTSE, FMO5, FOXA3, CST1, PIGR, KRT20, DHRS9, ANPEP, HNF4G, LCN2, CEACAM5, SLC9A2, SLC7A9, HHIP, CHP2, TMEM171, FXYD3, CYP2C9, SLC44A4, CA2, ORM1, TPD52L1, WFDC1, ADH1C, CES2, FBP2, TRIM31, MEP1A, AKR1B10, VSNL1, C7, ADH4, B3GALT5, MUC2, CEACAM6, MAOA, RNASE4, CHST5, DDC, GAST, GCNT1, TM4SF20, AADAC, PLS1, CXCL14, A1CF, CHGA, TSPAN1, TCEA3, MT2A, NQO1, DSC2, APOA1, APOBEC1, VIPR1, PIK3C2G, HDC, APOA4, FABP1, PTK6, TM6SF2, VSIG2, GPT, CXCL9, HMGCS2, CFTR, SCD, MSLN, FHL1, HSD17B2, CLRN3, SLC26A3, PRSS12, MMRN1, TYRP1, CAPN13, REG1A, GREM2, CYBRD1, ADRA2A, DES, DUOX2, CMBL, VILL, TFF2, C1orf115, VSIG1, IER5L, PLLP, MUC1, SERPINB7, COL17A1, S100A14, BMP2, DMBT1, MT1H, ADH1B, SCGB2A1, CAPN9, RNF186, GUCA2B, TFF3, KLF4, SERPINB5, ALDH3A1, TMPRSS2, GABRP, SSTR1, PRAP1, HYAL1, APOB, ENTPD3, GPD1, REG3A, AQP5, CA1, GDPD2, SCIN, FUT3, PROM1, PRSS8, CIDEC, NMUR2, FABP2, ELAPOR1, ITLN1, ALDH1A1, HOXA13, MT1X, SACK1E, VTCN1, HGD, DEFB1, CXCL17, CDH17, IYD, FCGBP, RHOD, PDZK1, ATP2C2, NRG4, GGT6, NAT2, PCK1, SPON1, LDHD, CLDN23, CCL28, FAM3B, CYP4F12, SPINK4, MUC6, ANKS4B, CYP4F3, AKR1C3, SH3BGRL2, CDX1, PBLD, PDZK1IP1, MMP28, CXCL10, MT1F, TMEM125, ADH1A, SST, MALL, MUC20, ANXA10, PHYH, F3, GDPD3, ST6GALNAC1, UPK1B, MFAP4, PPP1R14D, TPSAB1, SLC3A1, AKR1C4, SLC5A1, KRT7, REG4, PLA2G4F, TSPAN7, SULT1C2, C19orf33, SLC39A5, SLC28A2, ONECUT2, CR2, KLF2, SELENBP1, SLC16A9, KLK11, KCNE2, FAM3D, TSPAN8, DPP4, CLDN15, SLC4A4, ATP4A, DUOXA2, CAPN5, SLC1A1, ANG, LTF, FBP1, AGR2, CA9, BANK1, UGT2B15, CLDN3, OLFM4, NR0B2, HPGD, GKN2, RBP4, SLPI, MYH11, ECHDC2, BCAS1, ARL14, GBA3, SMPD3, C6orf58, ATP4B, CLDN18, PDK4, C4BPB, NOSTRIN, SCARA5, MT1E, CYP4F2, ACTG2, GBP5, TMEM100, CYP3A5, NPNT, CD24, EDN3, SI, TM4SF4, BTNL8, MYO1A, PLAC8, SGK2, SCNN1A, TFF1, MTTP, SOSTDC1, PDIA2, IFNG, FOLR1, MOGAT2, MT1G, CCL25, MAL, GUCY2C, LYZ, CLCA1, TM4SF5, NR3C2, GOLM1, ALDOB, KBTBD11, GHRL, PGC, TCN1, STX19, KCNN4, SULT1A2, LGALS4, PPP1R1B, PROM2, F2RL1, RBP2, SYTL5, LEFTY1, MT1M, KIFC1, RORC, CYP2S1, CPA3, SLCO2A1, RNASE1, RAB27B, C1orf116, GCG, CREB3L1, HHLA2, LRRC19, INSC, MSMB, VNN1, RHBDL2, NR1I2, ITPKA, RDH12, ATP10B, GP2, C9orf152, MGLL, ME1, SULT1B1, MAP7D2, ABCC3, IQGAP2, MLPH, CCL19, REG1B, TFCP2L1, XDH, SLC35A3, ACE2, SLC6A20, MUC17, LRRC31, TUBAL3, AGR3, GIPC2, OTC, GPA33, PTPRH, PSCA, MUC5AC, COL11A1, AKR7A3, BTNL3, MUC13, NMU, GC, SLC67A1, CPS1, CYP2C18, GOLT1A, GALNT6, GCNT3, IL33, PTPRN2, GAD1, FA2H, ANXA13, LIPF, GSTA1
